Paper: PMC9905446
Gene lists read by software from the paper's tables and supplementary files (Rummagene). Names were converted to human gene symbols, whatever the organism studied; row order is not kept.

Column: fcell-11-1105692.nxml--Target_gene
Caption: Forward (5’→3′)COL1A1COL1A2COL3A1COL4A1COL4A2IL18IL12aTLR4FERMT2SPDYADSG4VimentinCDH1SNAI1SNAI2YAP1TAZTEAD4CTGFβ-Actin
Genes (16): CCN2 CDH1 COL1A1 COL1A2 COL3A1 COL4A1 COL4A2 DSG4 FERMT2 IL18 SNAI1 SNAI2 SPDYA TEAD4 TLR4 YAP1
